Gene lists read by software from the paper's tables and supplementary files (Rummagene). Names were converted to human gene symbols, whatever the organism studied; row order is not kept.

Genes (11): REG3A, LGALS4, CLDN6, A2M, ANKRD1, MAGEA6, FSTL5, ZNF365, ADH1C, KLK6, TSPAN8
Column: cmar-11-1275.nxml--Primary_name
Caption: and 4,451 downregulated DEGs. The top 10 upregulated and downregulated DEGs are listed in **Table 1**  The top ten downregulated and upregulated DEGs in GC-030-35-C (cancer cell) compared with GC-030-35-N (nonneoplastic gastric mucosal tissue)CLDN6ZNF365KLK6ANKRD1BCAR4AC004510.3FSTL5MAGEA6RP11-400N13.2CTB-147C22.8IGHMLGALS4IGHA2REG3AIGLC2TSPAN8IGLC3A2MADH1CIGHG3

Paper: PMC6371931
